Paper: PMC11065703 (part 4 of 4)
Gene lists read by software from the paper's tables and supplementary files (Rummagene). Names were converted to human gene symbols, whatever the organism studied; row order is not kept.

Column: 401_2024_2727_MOESM15_ESM.xlsx-Genesets_used_in_this_study-response_to_endoplasmic_reticulum_stress_GO_0034976
Genes (110): SELENOK, GORASP2, ATF6B, RASGRF2, PDIA3, UBQLN1, TMEM259, DDRGK1, ATF3, BAX, RNF185, MARCHF6, RCN3, FICD, ERN1, AIFM1, DDIT3, UFM1, CREB3L3, DAB2IP, TMEM117, SEL1L, ITPR1, HSP90B1, UFL1, MAP3K5, ALOX15, CREB3L2, DNAJB9, RHBDD1, DNAJC10, FLOT1, TP53, PDIA4, RASGRF1, NIBAN1, PIK3R1, CDK5RAP3, CXCL8, ERP44, TTC23L, THBS1, OS9, ERN2, BAK1, EIF2AK3, DNAJB12, MBTPS1, ERO1A, RNF186, SEC16A, PPP1R15B, BAG6, ATP2A2, CASP4, PDIA2, ATF6, WFS1, GSK3B, P4HB, THBS4, CFTR, HYOU1, AGR2, SELENOS, CREB3L1, ATG10, BBC3, CCDC47, ATP2A1, ERP27, UFC1, CHAC1, PIK3R2, EIF2S1, JUN, ERLEC1, ATF4, MBTPS2, TRIB3, SCAMP5, TNFRSF10B, HSPA5, PPP1R15A, RNF139, UBA5, TMX1, TMCO1, BCL2, EIF2B5, BCL2L11, HERPUD1, TMTC3, DERL1, NCK1, SYVN1, CEBPB, ANKS4B, BCAP31, ATP2A3, VCP, PRKN, RNF183, USP19, BRSK2, UBXN6, RNF5, QRICH1, TRAF2, TMEM33

Column: 401_2024_2727_MOESM15_ESM.xlsx-Genesets_used_in_this_study-early_endosome_to_Golgi_transport_GO_0034498
Genes (12): TMED9, SURF4, SNX8, SNX2, RAB6A, STX10, RBSN, STX5, EHD3, TRAPPC10, LMAN1, SNX1

Column: 401_2024_2727_MOESM15_ESM.xlsx-Genesets_used_in_this_study-early_endosome_to_late_endosome_transport_GO_0045022
Genes (20): LMTK2, WDR91, SNF8, STX8, EMP2, RILP, RAB5A, EEA1, WDR81, RAB7A, PIK3C3, HOOK2, HOOK1, PTPN23, BECN1, ANKRD27, AKTIP, SNX16, HOOK3, KIF16B

Column: 401_2024_2727_MOESM15_ESM.xlsx-Genesets_used_in_this_study-Golgi_to_lysosome_transport_GO_0090160
Genes (11): GAK, LAPTM5, AP1G1, AP4M1, RBSN, CLN3, SORT1, CCDC91, ANKFY1, LAMP1, EHD3

Column: 401_2024_2727_MOESM15_ESM.xlsx-Genesets_used_in_this_study-late_endosome_to_vacuole_transport_via_multivesicular_body_sorting_pathway_GO_0032511
Genes (16): CHMP6, TMEM50B, CHMP5, CHMP4A, TMEM50A, STAM, VPS36, VPS25, VTA1, VPS28, CHMP4C, CHMP4B, LEPROTL1, SNF8, CHMP7, LEPROT

Column: 401_2024_2727_MOESM15_ESM.xlsx-Genesets_used_in_this_study-phagosome-lysosome_fusion_GO_0090385
Genes (10): ARL8B, RAB20, RAB34, PLA2G5, CLN3, RAB39A, SYT7, RAB7B, PIKFYVE, RAB7A

Column: 401_2024_2727_MOESM15_ESM.xlsx-Genesets_used_in_this_study-protein_localization_to_endosome_GO_0036010
Genes (10): VPS35, CDC50A, ARF6, PACSIN2, NRP1, TOLLIP, MICALL1, RAB35, WASHC2A, WASHC2C

Column: 401_2024_2727_MOESM15_ESM.xlsx-Genesets_used_in_this_study-protein_targeting_to_lysosome_GO_0006622
Genes (20): SNX16, CLU, SCARB2, AP4M1, VPS4A, LAPTM5, GNPTAB, HSPA8, HGS, AP3M1, NAGPA, ZFYVE16, LAMP2, M6PR, NCOA4, SORL1, RAB7A, GCC2, NEDD4, GGA3

Column: 401_2024_2727_MOESM15_ESM.xlsx-Genesets_used_in_this_study-regulation_of_early_endosome_to_late_endosome_transport_GO_2000641
Genes (18): DNAJC13, DENND10, CHMP3, MAP2K2, MAP2K1, EZR, PTPN23, DAB2, MAPK1, SNX12, SRC, VPS11, SNX3, MAPK3, RDX, RAB21, MTMR2, MSN

Column: 401_2024_2727_MOESM15_ESM.xlsx-Genesets_used_in_this_study-regulation_of_lysosomal_lumen_pH_GO_0035751
Genes (13): TMEM9, LRRK2, GRN, TMEM165, VMA22, VMA12, CLN5, CLN3, VPS33A, ATP6AP2, PPT1, CLN6, TASL

Column: 401_2024_2727_MOESM15_ESM.xlsx-Genesets_used_in_this_study-inner_mitochondrial_membrane_organization_GO_0007007
Genes (49): SPG7, AFG3L2, IMMT, DNAJC11, APOOL, ATP5F1C, MTX1, ATP5MC1, ATP5F1E, UQCC3, MTX3, ATP5ME, ATP5F1B, TIMM22, OPA1, MICOS13, TIMM29, SAMM50, ATP5MF, TIMM10, LETM1, ATP5PF, ATP5MC3, TIMM8A, ATP5PD, TIMM8B, TOMM70, ATP5F1D, ATP5PO, TMEM11, APOO, TIMM9, NDUFA13, CHCHD3, MTX2, ROMO1, MAIP1, HSPA9, CHCHD6, GHITM, ATP5MG, TIMM10B, ATP5PB, ATP5F1A, AGK, DMAC2L, TIMM13, ATP5MC2, MICOS10

Column: 401_2024_2727_MOESM15_ESM.xlsx-Genesets_used_in_this_study-mitochondrial_calcium_ion_transmembrane_transport_GO_0006851
Genes (21): PMPCA, SLC8A3, MAIP1, MCUB, AFG3L2, SLC25A23, SLC8B1, PARL, PHB1, MICU2, MCU, YME1L1, PHB2, SMDT1, MICU1, PMPCB, MICU3, MCUR1, STOML2, LETM1, SPG7

Column: 401_2024_2727_MOESM15_ESM.xlsx-Genesets_used_in_this_study-mitochondrial_genome_maintenance_GO_0000002
Genes (12): TOP3A, MEF2A, SLC25A33, TYMP, SLC25A4, LONP1, SLC25A36, PARP1, AKT3, MPV17, MGME1, OPA1

Column: 401_2024_2727_MOESM15_ESM.xlsx-Genesets_used_in_this_study-mitochondrial_membrane_organization_GO_0007006
Genes (32): SLC25A5, OPA1, SLC25A31, MTX1, MFN1, MTX2, APOO, APOOL, CHCHD3, TMEM11, BNIP3, PMAIP1, CHCHD6, MTX3, MICOS13, IMMT, BAK1, HSPA9, BCL2, RCC1L, BAD, TIMM50, PPIF, MAIP1, MICOS10, BCL2L1, SPG7, GHITM, DNAJC11, SAMM50, MFN2, SLC25A4

Column: 401_2024_2727_MOESM15_ESM.xlsx-Genesets_used_in_this_study-mitochondrial_outer_membrane_permeabilization_GO_0097345
Genes (13): BAD, MOAP1, PMAIP1, BCL2L11, BLOC1S2, VDAC2, BAX, RTL10, BMF, BNIP3, BNIP3L, RHOT1, RHOT2

Column: 401_2024_2727_MOESM15_ESM.xlsx-Genesets_used_in_this_study-regulation_of_mitochondrial_depolarization_GO_0051900
Genes (11): FZD9, LRRK2, MLLT11, DCN, ABCD1, KDR, SRC, IFI6, BCL2, RACK1, MYOC

Column: 401_2024_2727_MOESM15_ESM.xlsx-Genesets_used_in_this_study-regulation_of_mitochondrial_membrane_permeability_GO_0046902
Genes (19): ALKBH7, SLC25A4, CAMK2A, SLC25A31, SPG7, TMEM102, BCL2L1, BAD, SLC25A5, NAIF1, ARHGAP11B, MUL1, PPIF, BAK1, HEBP2, BNIP3, BCL2, THEM4, PMAIP1

Column: 401_2024_2727_MOESM15_ESM.xlsx-Genesets_used_in_this_study-regulation_of_mitochondrial_membrane_potential_GO_0051881
Genes (41): UBB, RNF122, PINK1, PRDX3, TUSC2, SLC25A36, LRRK2, BCO2, STOX1, PARK7, PIP5KL1, HEBP2, ABL1, SOD1, BAK1, MTLN, SPART, PID1, PYCR1, PPA2, STOML2, ARL6IP5, AKT1, BAX, PRELID1, BCL2L1, AKT2, PMAIP1, TCL1A, ATP5IF1, VCP, BAD, MAPT, ABCD1, SLC25A33, BCL2, NDUFS1, CCN6, OPRD1, RTL10, SLC4A11

Column: 401_2024_2727_MOESM15_ESM.xlsx-Genesets_used_in_this_study-cellular_response_to_oxidative_stress_GO_0034599
Genes (125): PXN, CYBB, FANCC, PTPRK, PRDX1, PARP1, PRKCD, CHCHD2, GSR, GPX5, PRDX3, GPX3, CYCS, SIRT2, ZFAND1, PRKAA2, CAMKK2, TMEM161A, AGAP3, ERCC6L2, ATP13A2, SETX, TPM1, WNT16, BMAL1, SESN2, PARK7, NOX5, ERMP1, MAPK9, VKORC1L1, PKD2, SOD2, ZC3H12A, CAT, NCF1, NCF2, ATF4, PPARGC1A, PRDX5, PYROXD1, G6PD, GPX2, ERO1A, HTRA2, EIF2S1, CRYGD, PRR5L, NOX4, SOD3, MMP9, LRRK2, ETV5, RBM11, RAD52, MSRA, FOS, EGFR, SOD1, ADNP2, AKR1C3, PRDX6, CCS, ROMO1, HSPA1B, HIF1A, PYCR1, RPS3, UCP1, NUDT2, KEAP1, HSPA1A, GPX8, MAPT, PRDX2, PNPT1, FOXO3, CHUK, GPX1, PDGFRA, ABL1, MGAT3, PDK2, CYBA, FOXO1, AKT1, DAPK1, VRK2, SLC25A24, SELENOS, DHRS2, SUMO4, PRKD1, BRF2, MAPK1, MAPK3, CPEB2, SLC4A11, ARNT, MPV17, FER, ANKRD2, NFE2L2, SRXN1, MAPK8, NCF4, GPX7, PINK1, ALDH3B1, AIF1, STX4, PYCR2, SNCA, MT3, TXNRD1, PRKAA1, PLA2R1, LONP1, JUN, STX2, TP53, TXNRD2, GSTP1, HMOX1, PPIA

Column: 401_2024_2727_MOESM15_ESM.xlsx-Genesets_used_in_this_study-intrinsic_apoptotic_signaling_pathway_in_response_to_oxidative_stress_GO_0008631
Genes (12): PDK1, STK25, GSKIP, PDCD10, ZNF622, DIABLO, PRKCD, PRODH, CYP1B1, MAP3K5, STK24, ARL6IP5

Column: 401_2024_2727_MOESM15_ESM.xlsx-Genesets_used_in_this_study-regulation_of_oxidative_stress-induced_cell_death_GO_1903201
Genes (12): GATA4, MMP3, PARK7, REST, PRKN, UBQLN1, STK26, PAGE4, FYN, PINK1, P4HB, LANCL1

Column: 401_2024_2727_MOESM15_ESM.xlsx-Genesets_used_in_this_study-regulation_of_oxidative_stress-induced_intrinsic_apoptotic_signaling_pathway_GO_1902175
Genes (18): SIRT1, SOD2, NME5, NFE2L2, HSPB1, SOD1, AKT1, SFPQ, HTRA2, VNN1, MAPK7, UBQLN1, NOL3, PPIA, P4HB, INS, TREM2, BAG5

Column: 401_2024_2727_MOESM15_ESM.xlsx-Genesets_used_in_this_study-regulation_of_response_to_oxidative_stress_GO_1902882
Genes (12): MCTP1, ACOX2, STOX1, GGT7, PINK1, ABCD1, ALOX5, HEBP2, SELENON, AIFM2, MACROH2A1, PRKN

Column: 401_2024_2727_MOESM15_ESM.xlsx-Genesets_used_in_this_study-Custom_list
Genes (15): ITPR2, LMNB1, NFKB1, MAPK14, ZFP36L1, TGFB1, MDM2, TGFB3, TGFB2, SMAD2, MAP2K1, MRAS, FOXO3, NFATC2, GLB1
